Source: Rummagene, which extracts columns of genes from supplementary tables. Genes are given as human symbols even where the study used another organism, and not in the table's order.

Genes (8): RFC1, C9orf72, AFF2, FXN, TWNK, XYLT1, CNBP, ATXN10
Column: 13059_2022_Article_2826.nxml--Disease
Caption: set out to estimate the false discovery rate (FDR) for STRling, assuming that the **2**  Significant outliers called by STRling in 260 individuals from the 1000 Genomes Project. We performed joint-calling and outlier testing, then filtered the results to 32 well-characterized known pathogenic STR loci (see the “Methods” section). There were 204 significant STRling calls across ten loci (the others had no significant calls), resulting in an estimated FDR of 0.078. Of these, most also had evidence of a short, likely non-pathogenic allele (reads and read pairs spanning the locus), suggesting heterozygosityCANVASDBQD2DM2FRA12AFRAXEFRDAFTDALS1FXSSCA10SCA8

Paper: PMC9753380
